Paper: PMC8640139
Gene lists read by software from the paper's tables and supplementary files (Rummagene). Names were converted to human gene symbols, whatever the organism studied; row order is not kept.

Column: fgene-12-746101.nxml--Locus_name
Caption: et al., 2013. Based on associated genes, NCLs are currently classified into 14 types (**Table 1**)  NCL classification based on associated genesPPT1TPP1CLN3DNAJC5CLN5CLN6MFSD8CLN8UnknownCTSDGRNATP13A2CTSFKCTD7
Genes (13): ATP13A2, CLN3, CLN5, CLN6, CLN8, CTSD, CTSF, DNAJC5, GRN, KCTD7, MFSD8, PPT1, TPP1
